Source: Rummagene, which extracts columns of genes from supplementary tables. Genes are given as human symbols even where the study used another organism, and not in the table's order.

Genes (645): BMP10, CLIC5, ZEB2, MGLL, FGGY, PRG2, ZC3H7A, TASL, PMAIP1, RABGGTA, KRTAP16-1, MED13L, LYST, SPAG6, LRRK2, SATB2, STX8, SGK1, ZPBP, NFX1, PLAGL1, PFKFB3, LCN6, ZNF750, C19orf81, SYBU, LBH, MAN1A2, NCOA2, NEK6, EPC1, CRTAM, KAT6B, EEF1A1, NSMCE2, HK2, ECE1, MAML2, DAXX, IL2RB, TBC1D1, IL12RB2, TCEANC, CPNE5, AFF3, EMB, MS4A4A, LCOR, ZNF101, CLMB, CD200R1, MAP6, TMEM161B, IFIT3, PDE4D, ARID1B, RAB44, REL, LHPP, CFAP251, MPZL3, PDE9A, ZNF592, CTIF, RAD18, FLRT1, NFAT5, ERN1, CD37, NOX3, SMAD3, TM4SF20, CABP4, LIMD1, CD226, NCOA7, ITGB3, C19orf12, PTGS1, LYN, CAV2, SLC2A1, ARHGAP26, ACSL3, MDFIC, MYCBP2, MIDN, STAT4, QRFP, GSG1, UBXN11, GARIN3, TET2, SPPL2B, DRC10, DUSP4, LZTFL1, KCMF1, NLRC5, LPAR3, GAL3ST2, TACC1, NRG4, ABCC1, GRSF1, HDAC9, BAALC, RCSD1, PIK3CA, EPS15L1, EPC2, UBE2F, CES5A, EEIG1, HECTD4, RIN2, CD68, GTSF1L, SMG6, ITGA6, DTNB, FAM3C, SUSD1, ZNF70, ZPLD1, TRUB1, CPD, PHACTR4, ZNF831, LARGE1, TMCC3, JMJD1C, MAPKAPK2, MACF1, MAST4, TCF4, COPG2, NOD2, PIANP, B4GALT5, SLC38A4, ASAH2, SOS1, KIF13B, TOMM20, GBP5, ACOT2, PREX1, RGS19, KCNMA1, LRRN3, RCN1, POLI, RASGRP2, TMIGD1, TCL1B, ROBO2, NEK7, IL40, BCS1L, FLNB, SSBP4, ST7, KREMEN1, RORA, CNIH1, HNF1B, TAOK3, MYOF, SP3, XYLT1, SEMA4B, MRGBP, ARHGDIB, RNF212, SMC3, PLAU, ARHGEF7, GRID1, MTSS1, RAP1GAP2, MAP4K4, GOLGA5, TFB1M, TIAM1, LDLRAD4, BCL2L14, TMC8, MSI2, GKAP1, MAP3K8, HHEX, TENM4, PI4KA, PIK3CG, ABHD12, ITPR2, YTHDF3, DDX6, SLC1A2, GFI1, NSUN5, ZCCHC10, TRAPPC10, TNFSF14, DGKA, CD9, LILRA4, COX15, TVP23A, TBX21, MAP3K7, FAM167A, KIF6, TTF1, LCP1, ELP2, TMEM163, SKOR1, CCL22, RTP3, SRGN, PACS1, MBD2, ARL4C, TRPS1, PLEKHO2, TMC1, ARHGAP24, PHLPP1, ALOXE3, TNFAIP3, ADAM19, P2RY14, TTC19, ALOX5, PHLDA1, HIVEP3, PXK, TRABD, N4BP1, DRC8, C17orf67, HPCAL1, SPPL2C, CYP19A1, DOCK2, NAP1L1, NEGR1, MBNL1, ZNF365, LCLAT1, BCL2, HCK, CXCR5, PNMA8B, SREBF2, BANP, CCR7, CA5A, LY96, GBP4, EIPR1, CPA6, FAM117A, NSMCE1, HDAC4, SLC51A, CHMP7, DTNA, ARMH3, TMEM243, TANK, REV1, CIRBP, ABCB8, ATP2B1, ATP6V1C1, GNAI2, SLC22A5, FCRL1, UBD, ATF3, POPDC2, TMEM100, ZBTB32, TMPRSS6, ATP6V1C2, KLF2, DUSP1, SP100, ORAI2, CFLAR, SPATA13, RNF213, DNAJC13, BICDL1, TGFB2, SP140L, DAGLA, AP1M1, PDLIM1, AFF2, EBI3, ATF7IP, SLC52A1, ACO2, CA8, RHOH, PARP15, CSF1, CTNNA1, PLCG1, BCAT1, RAB29, ST14, RERE, FABP5, ANKRD44, ADAM28, RAB30, SLC29A1, SWAP70, KAT2B, PI4KB, C12orf76, NPFFR1, PLCB1, CCDC141, LPCAT1, PTGIS, OR4E1, TNFAIP8, FAM76B, NEURL3, FAS, TNRC18, TAGAP, SPN, CXCR4, SNX9, CDCA7L, ACYP2, CDK19, POM121L12, PCNX1, ERLIN1, FLT1, ARHGAP25, CHRNA1, KLF4, IL21R, DOCK10, KIF13A, VWA7, PXDC1, HLA-DRA, PSD3, FZD1, FAM111B, ECT2L, DERL3, IFNA2, FHIT, EGR1, CREM, TNS4, NAMPT, BIN2, SLC25A37, TRIM2, KCNN4, C8orf33, PTPRJ, SCEL, NDFIP2, RUNX1, BCL2A1, NR3C1, SYNJ2, SIPA1L1, COA1, APOBEC3A, TNFSF13B, ATG16L1, CYCS, KNTC1, NAB1, SERPINF1, IGF2BP3, ZFYVE28, REPS2, CLEC19A, LYPLAL1, CDK2AP1, CD81, PSAT1, ADCY7, PRMT2IP, ATOX1, APOL6, SCHIP1, USF3, TMX4, GAS7, MYO1G, TAF1L, FASLG, ARID5B, JAK2, PIP4K2A, OAS1, MTMR3, GALNT16, ZNF80, IDO1, TMEM154, NTNG1, GTF3C6, TIGIT, SMARCA2, ANK2, CUBN, ST8SIA4, CHST15, FAM81A, NEDD4L, FOSL2, PDXK, DUSP5, FOS, TLR10, DHRS1, TBL1X, QSOX2, CH25H, APOBEC3D, TRIM27, SGCD, GDA, AMPD3, CD79B, NOTCH2, CD83, UGCG, QRICH2, MLLT10, IRAG1, BTLA, NFKB1, USP8, CHAF1B, PTGER2, PSEN2, STK4, PAG1, GSAP, CFAP161, RNF152, TMPRSS13, BIN1, NINJ2, TAF4, ITPR1, EMP3, HIVEP2, GFOD1, SEMA4D, SLC43A3, PDSS1, TLE1, NARF, MPEG1, PLEC, SLC9A8, AUH, PHACTR1, CD300LB, DAPP1, BRD4, TNS3, CELF2, NEDD9, LGALS3, CDK14, UST, ZNF33A, UTS2B, FRMPD2, POU2F1, ABR, ZFP36L1, CCR6, ZMAT3, ANKRD46, KSR1, RAP2A, SPINK2, PPA2, PGS1, GM2A, SMIM12, XCR1, GMDS, ZNF280D, PPP1R2C, MYO1E, SMIM14, SERINC5, CYRIA, DRAM1, HNRNPC, STX11, RCAN3, PTGER4, GDAP1, PDE7A, RMI2, AMZ2, SERPINE2, CCND3, KLF3, A2M, GALNT2, NT5M, BICRAL, CXXC5, SLC45A4, HEATR5B, ZNF250, BTG2, HSH2D, GALNT10, SLC39A8, GPR160, MYH9, RPL39L, SEC61B, LHFPL2, HHAT, PRUNE2, SLC37A3, NFATC3, CALCOCO2, FBXO16, CNTN3, NR1D1, JAK1, SLC30A7, PTEN, F13A1, ADORA2B, ESR1, MVP, PIK3R2, MKNK2, RGS3, SRD5A1, TBC1D10C, SLFN5, MYOZ3, IL1RAP, SLITRK1, BCAR3, SSPN, KIF23, YARS1, ELK3, TRIM26, SAMD12, SAMD9L, SLAMF7, LRCH1, GJA3, TMEM217, MAPK1IP1L, RFT1, NFKBIE, ZNF487, SC5D, XPO6, MED13, GATA5, BACH2, HHLA2, DENND5A, SLC12A8, ENPP2, SOX5, FAM9B, SLAMF1, FOXN3, ZBTB17, EHF, NFATC1, KCTD17, STX7, ZCCHC2, MAPKAP1, GPR55, RAD50, LYL1, KIF1B, PEAK3, ITGAL, PBXIP1, GGA2, CBLB, SLC35F2, MSH2, CERS6, PITPNM2, N4BP2L1, PALM2AKAP2, ATP6V1G3, RGS6, SBF1, SNX22, RIPOR1, CSF2, TTC7A, CFAP44, SCARB1, GMPR, ATXN1, RIPOR2, UBAC2, ME2, PPIL2, ANKRD30BL, HMCN2, C12orf75, ADO, CLCC1, PPP3CC, IRF4, ARRB2, ZSCAN31, ADGRG7, TUBA8, SLC35E4, LRRC28, ZNF267, MICAL3, EGFL6
Column: NIHMS1828447-supplement-data_file_S2.xlsx-Data_file_S2_ATAC-seq-ENSEMBL_IL27
Caption: by CpG/αIg/IL-27 overlapped with those induced by CpG/αIg/IFN-γ stimulation (Fig. 7C, Fig. S6C, and **Data file S2**)  Data file S2. ATAC-seq of CD21lo B cells

Genes (646): ITPR2, PDSS1, TMEM163, NEGR1, RCN1, KLF4, GSG1, CCND3, TMPRSS13, PPP1R2C, RERE, SOS1, C19orf12, SPN, COX15, MVP, ITGA6, PGS1, PXK, SLC9A8, IFNA2, CPNE5, FLNB, BCAT1, MED13, PDE9A, F13A1, LCP1, ANK2, GFI1, MAML2, KCMF1, SUSD1, LY96, SRD5A1, MKNK2, BIN2, CERS6, ZEB2, GPR160, NARF, NT5M, PFKFB3, ZPBP, EPC2, ST14, SPPL2B, TIAM1, RIPOR1, TMIGD1, TIGIT, NRG4, RAD18, TAOK3, RNF152, LCOR, EMP3, GAS7, TRIM27, KIF6, CCDC141, RFT1, ITGB3, NLRC5, MYCBP2, AMZ2, EPS15L1, ECT2L, MPEG1, CAV2, NTNG1, PLEKHO2, MAST4, PAG1, ZNF267, AFF2, SSBP4, DAXX, MDFIC, PDE7A, SMAD3, GAL3ST2, FLRT1, YTHDF3, SLC45A4, CD200R1, TOMM20, BAALC, SCHIP1, CD9, RAB44, C19orf81, RAD50, NSMCE1, EGFL6, ITGAL, TMEM154, LRRK2, PDE4D, MBNL1, SLC29A1, ALOXE3, GPR55, CYP19A1, CTNNA1, SP3, SLC38A4, MPZL3, CCL22, TAGAP, KIF23, PTGS1, PLCG1, MSI2, FAM81A, TRUB1, KIF1B, PEAK3, IRAG1, FAM117A, B4GALT5, USF3, UBAC2, DUSP1, SGCD, FHIT, SPAG6, BANP, MAP3K8, NPFFR1, ST8SIA4, LYN, LYST, UBE2F, BCS1L, SYNJ2, CD81, STK4, CLIC5, ADCY7, NFATC1, OAS1, CDCA7L, SLC37A3, CABP4, ADAM28, SLITRK1, KSR1, CFAP44, DAGLA, RGS19, LHFPL2, SLC12A8, TRIM2, NSUN5, RCSD1, TMEM161B, MAP6, PSAT1, FCRL1, NFAT5, TMC1, CXCR4, ARHGEF7, MACF1, PLAU, HCK, ZCCHC10, NINJ2, REPS2, ARL4C, ENPP2, AUH, CES5A, RAB30, TRPS1, TMC8, TBC1D1, BCL2L14, EMB, A2M, UBXN11, CSF2, MAPKAPK2, CELF2, UGCG, SERPINF1, MYO1G, DUSP4, FAM76B, PBXIP1, PIANP, MYH9, RGS6, TNS4, TNRC18, PTGER4, PI4KA, FASLG, ZNF280D, KCNMA1, CDK19, POU2F1, JMJD1C, NEK7, PMAIP1, SLC39A8, ARID5B, SLC52A1, RNF213, PPA2, ANKRD44, PSEN2, FBXO16, SMG6, ELK3, FAM9B, QRFP, REL, ROBO2, CA5A, BCAR3, ECE1, CNIH1, LPCAT1, CD226, KAT6B, IL2RB, GRID1, SLC30A7, LGALS3, NCOA7, ARHGAP24, BIN1, TUBA8, TBC1D10C, PALM2AKAP2, LYPLAL1, SLC1A2, CD37, C12orf76, ARHGDIB, GJA3, ARID1B, DUSP5, HHEX, RGS3, APOBEC3D, GALNT2, ERLIN1, PLCB1, BRD4, PTGER2, FAM3C, PIK3CG, CCR6, IL21R, TCL1B, STX8, NOX3, RAP2A, SLC35F2, SLAMF1, SAMD12, SEMA4B, PRUNE2, ZNF487, TVP23A, KIF13A, TENM4, XYLT1, PRMT2IP, RAP1GAP2, NDFIP2, ARRB2, GBP5, VWA7, PI4KB, UST, ARHGAP25, ATXN1, EHF, SCARB1, SLC35E4, GGA2, ZNF750, HIVEP2, DRC8, XPO6, HPCAL1, TGFB2, LCN6, XCR1, DOCK10, ST7, CPD, SPATA13, MRGBP, C8orf33, SLC43A3, ZNF70, ZBTB32, SOX5, ADAM19, PPP3CC, PCNX1, SNX22, MAP4K4, HNRNPC, KREMEN1, IGF2BP3, NEDD4L, TNFAIP8, MGLL, MED13L, FLT1, TRIM26, HDAC9, LBH, LARGE1, NR1D1, FAS, GDA, TLE1, CALCOCO2, PIK3CA, ZNF33A, C17orf67, GMPR, CBLB, RNF212, CREM, GRSF1, ME2, APOBEC3A, FOS, ARMH3, BTG2, RPL39L, ZFP36L1, HSH2D, GTSF1L, ANKRD30BL, LYL1, IRF4, GMDS, PHACTR4, RTP3, HK2, CHST15, DGKA, CDK2AP1, AFF3, ACO2, PARP15, COA1, PDLIM1, KAT2B, PITPNM2, FRMPD2, SBF1, USP8, RIN2, TMEM100, ITPR1, ATG16L1, IL12RB2, TCEANC, CFAP251, NOTCH2, GBP4, CFAP161, NFKBIE, SRGN, GATA5, SP100, TRAPPC10, CHMP7, ZNF592, BCL2A1, TNFSF13B, NAP1L1, KCTD17, DTNA, CD68, HHLA2, PTEN, CA8, PHLPP1, ABCC1, RUNX1, EPC1, PNMA8B, PXDC1, ZNF365, LZTFL1, RAB29, TMX4, FAM167A, NEDD9, GALNT10, CD79B, ZNF250, ATP6V1C2, PDXK, NEK6, DDX6, JAK2, QSOX2, DRAM1, GTF3C6, SMARCA2, ALOX5, RHOH, MYO1E, EIPR1, ACYP2, SLC22A5, ATF3, JAK1, EEF1A1, MAPK1IP1L, NFATC3, CLEC19A, MYOZ3, MAPKAP1, TET2, ATP2B1, SCEL, EEIG1, RORA, GSAP, CYCS, SAMD9L, SPINK2, LRRC28, ZCCHC2, TTC7A, HNF1B, ACSL3, ABR, IL1RAP, NSMCE2, SWAP70, EGR1, ABHD12, PHACTR1, SLC25A37, NEURL3, STX7, REV1, PTPRJ, KLF3, GOLGA5, CXXC5, SLAMF7, PPIL2, HMCN2, HECTD4, BICRAL, TLR10, LIMD1, MIDN, ACOT2, CLMB, SKOR1, LILRA4, GDAP1, CXCR5, SREBF2, ATP6V1C1, HIVEP3, PHLDA1, UTS2B, ESR1, CH25H, CDK14, N4BP1, COPG2, CFLAR, NCOA2, GM2A, CYRIA, LRCH1, GALNT16, QRICH2, ELP2, AP1M1, ASAH2, DOCK2, SMIM14, TAF4, LRRN3, GNAI2, SGK1, PREX1, YARS1, SIPA1L1, ZMAT3, TNFSF14, PIK3R2, ABCB8, PSD3, SEMA4D, ERN1, CLCC1, NAMPT, CSF1, PRG2, SP140L, LHPP, PTGIS, LDLRAD4, KLF2, EBI3, PLEC, ZNF101, CUBN, STX11, SLC2A1, DTNB, FOSL2, DRC10, PACS1, SEC61B, SYBU, NAB1, ZC3H7A, TFB1M, TACC1, TNS3, DHRS1, RIPOR2, ADGRG7, ANKRD46, ATP6V1G3, BCL2, LPAR3, SERPINE2, CPA6, FZD1, IDO1, ZPLD1, CD300LB, ZNF831, FAM111B, CTIF, TTF1, RMI2, UBD, MAN1A2, KRTAP16-1, CD83, HLA-DRA, NR3C1, KIF13B, FGGY, MAP3K7, ZSCAN31, KNTC1, IFIT3, MTMR3, HDAC4, ATF7IP, NFKB1, NFX1, TTC19, SLC51A, CNTN3, BMP10, ZBTB17, P2RY14, MBD2, DENND5A, FABP5, SATB2, PIP4K2A, ZFYVE28, DNAJC13, CIRBP, SNX9, APOL6, DAPP1, MS4A4A, ORAI2, ARHGAP26, TBL1X, POPDC2, SERINC5, TMEM243, ADO, LOC728743, KCNN4, STAT4, HEATR5B, DERL3, TAF1L, MSH2, TM4SF20, ADORA2B, BICDL1, AMPD3, SMC3, GARIN3, N4BP2L1, CRTAM, BACH2, IL40, CHAF1B, POM121L12, LCLAT1, FOXN3, HHAT, SPPL2C, TANK, SMIM12, GFOD1, TNFAIP3, RCAN3, SSPN, BTLA, OR4E1, ZNF80, MLLT10, MTSS1, TCF4, RASGRP2, SLFN5, GKAP1, ATOX1, TMCC3, CCR7, PLAGL1, TRABD, SC5D, RABGGTA, TBX21, POLI, TASL, CHRNA1, MYOF, TMPRSS6, MICAL3, TMEM217, NOD2, C12orf75
Column: NIHMS1828447-supplement-data_file_S2.xlsx-Data_file_S2_ATAC-seq-SYMBOL_IL27
Caption: by CpG/αIg/IL-27 overlapped with those induced by CpG/αIg/IFN-γ stimulation (Fig. 7C, Fig. S6C, and **Data file S2**)  Data file S2. ATAC-seq of CD21lo B cells

Paper: PMC9413977
